Paper: PMC11755173
Gene lists read by software from the paper's tables and supplementary files (Rummagene). Names were converted to human gene symbols, whatever the organism studied; row order is not kept.

Column: ao4c09114.nxml-Table_1-Gene
Genes (5): ATP13A2 LRRK2 PARK7 PINK1 SNCA

Column: ao4c09114.nxml-Table_1-Symbol
Genes (6): ATP13A2 LRRK2 PARK7 PINK1 PRKN SNCA
